Paper: PMC11088078
Gene lists read by software from the paper's tables and supplementary files (Rummagene). Names were converted to human gene symbols, whatever the organism studied; row order is not kept.

Column: 12879_2024_9332_MOESM1_ESM.docx-1-Screening_of_Differential_Expression_Genes_from_Host-Homo_sapiens
Genes (321): F5, H2AC17, H2BC21, HOXA3, H3C15, NKPD1, OR2H2, H2AC4, SPRED2, MYOZ3, NIM1K, HECW2, N4BP2L1, CEBPB, ABL2, ZNF518B, H1-5, RRM2, IER3, SH2B3, CREBRF, ZNF853, BIK, ESR2, H3C10, H2BC5, MFSD2A, RELB, AK5, ABCG4, ASPHD2, KCNMB1, LIMD2, TNFAIP3, TNFRSF1B, IL4R, PTGER4, GIPR, HBP1, PTPN13, PTPN4, CRYBA2, FRZB, CA12, BRCA1, PRKCB, IL1A, HLA-DOA, KCNH6, CITED2, DUSP5, NRG2, H2BC15, MIA, H1-3, DDIT3, ZBED2, RGS4, H2AC16, FOS, KCNMA1, CCL3, EGR4, CCDC121, H2AC12, PTGS2, SERTM1, SMOX, NEU4, EGR2, H4C2, UNC5D, FXYD2, CSF2, RCOR2, NR4A1, TOX3, GCM1, RASL11B, MBNL1, PALM3, HBEGF, EPB41L4B, ERRFI1, CCL20, IRS1, LIF, CXCL3, TMEM60, TAAR1, ZC3H7B, CABP7, MEP1A, H2BC11, EIF1AY, NTF4, OGA, FST, H4C16, H2BC17, MAP1A, H2BC9, PIANP, RNF186, GPR21, PIF1, CXCL8, PITPNC1, SFRP1, RYR3, MYC, ADORA2A, H2AC11, CTXN3, CXCL1, RS1, TRIB3, PAX6, GSAP, CXCL14, H4C12, TRIM15, GGT7, H2AC7, PMAIP1, SPRY1, NRTN, H3C2, SRP68, H4C11, TBX21, IL11, SPPL3, ARRDC3, TNIP3, ADRA2A, SOCS1, PPP1R14C, EXOC2, SCN7A, IL1B, DBP, ST3GAL5, TLR2, H2AC1, H2AC6, RASSF2, AJUBA, PTX3, H4C6, BMP15, ZAP70, EAF1, LMO2, ZBTB46, DNAJA4, SLC6A4, TMEM107, FGF7, SLC7A11, H4C5, HMGA2, SP5, EREG, CCDC181, ACTG2, NCOA2, RAPGEF3, DUSP6, DACT3, BMF, H2BC13, CCDC85A, GABRD, EPB41L5, C5orf47, FILIP1L, MAP3K6, ERN1, RREB1, ASGR1, IFIT2, CD24, H2AC15, OLR1, FUT1, GJB2, RGN, KCNH2, C20orf173, TPH2, AEBP1, INHBA, MARCHF4, H4C9, HEYL, RRAGC, H2AC20, SPRY2, STX11, SPOCK2, MTTP, MAFF, MAP3K15, KATNAL2, H4C15, H2AC21, ZNF543, H2AC19, SF1, IL12A, DKK1, SLC2A14, HS3ST1, AREG, AXIN2, CDH6, KIF27, CRYBB3, DIPK1B, ARC, CEBPD, CXCL2, CPA4, KRT6C, VCAM1, EPHB3, HOXA9, CMTM7, SLC12A3, ALDH8A1, FAM131B, H2BC26, PLEKHH1, SRRM3, PAX4, COL8A2, PPP2R2D, EGR1, H3C4, PROC, H2AC25, KLF15, IL6, MRGPRF, PHLDA1, RRAGD, YOD1, F2, NFE2L1, SOX4, BAMBI, SIRT6, H4C1, FNDC5, ZNF608, ZC3H12A, CEBPA, H4C7, SIAH1, H2AC8, BIRC3, C2CD4C, PRR16, GDNF, APOE, TSNARE1, C2orf66, H3C8, DLGAP1, CCL2, EDN2, HMOX1, NOS1AP, JDP2, TENT5B, TRIM54, H2AC14, ICAM1, MUC7, GTF2IRD2, ELF3, DOCK3, TNFSF14, H4C8, SPRY4, CCL7, ZC3H12C, NFKBIZ, H2BC14, DIPK2B, H3C7, FGB, H3C13, DRD5, H2BC3, GBX1, RAI2, SP8, RASD1, CCDC146, PPP1R37, IL1RAP, KRT33A, TBX2, HOXA10, ADGRG3, TPTE, EIF4A2, VWCE, GARNL3, ADD2, DUOX1, DLC1, DCSTAMP, DYRK1A, ZMYND8, DDIT4, TUBB2B, PANK3, TNF
